Paper: PMC2723134
Gene lists read by software from the paper's tables and supplementary files (Rummagene). Names were converted to human gene symbols, whatever the organism studied; row order is not kept.

Column: 1471-2156-10-32.nxml--Gene
Caption: resulted in 5 significant genes for D (Table 7) and 5 for NL (Table **8**)  Haplotypes and their frequencies in Norwegian LandraceBAP1CYP2D6CYP2E1HYAL2SRD5A2
Genes (5): BAP1 CYP2D6 CYP2E1 HYAL2 SRD5A2
